Paper: PMC5731943
Source: Rummagene, which extracts columns of genes from supplementary tables. Genes are given as human symbols even where the study used another organism, and not in the table's order.

Column: oncotarget-08-102161-s006.xlsx-Supplementary_Table_5A-Unnamed_3
Caption: the residing metastases. This supports the notion of a specific signature that characterizes metastases (**Supplement 5**)
Genes (48): CYP3A5, FMO3, S100P, QPRT, KLF5, TM4SF5, CFHR3, ADORA2B, CEACAM1, TMPRSS2, GGH, ST14, BAIAP2L1, SERPINE1, PROX1, AGT, TM4SF4, FOXA3, EIF2S2, HSD17B2, TIMP1, XDH, PHLDA2, KHK, F5, ZG16B, LDLR, TRIB3, FUT6, CXCL8, PTK6, SH3RF2, ASL, HHIP, SLCO4A1, POF1B, SLC35D3, PRSS3, UGT1A4, EBP, RNF128, SCML1, CBLC, FUT3, AADAC, HJV, F11, CLDN1

Column: oncotarget-08-102161.nxml--UP
Caption: these genes are generally essential for conveying invasive potential to a primary tumor (Table **2**)  Up- and down-regulated common genes in metastases compared to source tumorgene symbolFCGRTERCC5EPN2C6orf15NAALADL1SAMM50YIPF2CCDC85BEGR4FBXO34CALCRCAV2KRT35S100A7TLE4LMO1F9POGKTRPV2MLLT3ZBTB6PTBP1MCCC2UBASH3ACD163GRIK1SEC24CCCL8ULBP2RPL18COL17A1AOAHATP1B3HAPLN1MLC1ELOVL5PARP16FIGFB3GALT2PDCD1RGS17TCN2RBM28ARHGAP11ATGM2SEMA3ETNFSF10CASD1SF3A2TPM1SLC18A2CACNG3MICBDNAJB9WDHD1PSMB1CAPN7
Genes (57): FHOD3, MAPK6, SCGB1D2, KCND3, TM6SF1, C1QB, ATXN2L, SNX24, ZFP36L1, MAGEA12, TDO2, MVP, KMT5B, ADCY7, LYPLA1, ZNF34, DCHS1, BMP2, GBE1, SLC39A2, C1QA, TRPC7, GDAP1L1, DNAH7, HP1BP3, IPO9, SCLY, ZDHHC7, DHDDS, ZNF667, SULT1C2, ARMCX1, BBOX1, DMXL2, GLP1R, ZFAND3, MSMB, NARS2, HRH4, POP4, DDX17, BICDL1, KRT1, PRMT2IP, EID1, NEIL3, ZBTB24, MAP2K4, POLD1, ENO2, TAP2, CEP164, SDAD1, TNPO2, LPO, FOXI1, FARS2

Column: oncotarget-08-102161.nxml--Unnamed_2
Genes (37): BRSK2, CXCL6, RAB26, VAPA, EFHD1, HECTD3, NFIB, COX11, DNAJB1, RAC1, TRIM28, ABCA2, HPN, SMPDL3A, NCR1, BRWD1, SEMA4A, MYT1, CPNE3, TLR2, LRRC47, CPS1, CNNM2, SSTR1, EYA3, DHX40, CRISP2, LIG1, CASK, MMP26, CTSE, HIPK1, VPS39, LTA, TAX1BP3, EIF3A, ZNF639

Column: oncotarget-08-102161.nxml--Unnamed_4
Genes (57): ARHGAP11A, PARP16, SF3A2, POGK, MLC1, ATP1B3, KRT35, MLLT3, ULBP2, PTBP1, RGS17, TLE4, NAALADL1, ERCC5, PSMB1, MCCC2, TPM1, TRPV2, ELOVL5, MICB, FCGRT, CAPN7, B3GALT2, EGR4, CALCR, PDCD1, RPL18, VEGFD, SLC18A2, LMO1, AOAH, CD163, GRIK1, CACNG3, TNFSF10, COL17A1, CCL8, EPN2, FBXO34, SEMA3E, F9, TGM2, UBASH3A, CASD1, CAV2, C6orf15, SEC24C, RBM28, S100A7, SAMM50, DNAJB9, TCN2, ZBTB6, YIPF2, WDHD1, HAPLN1, CCDC85B

Column: oncotarget-08-102161.nxml--Unnamed_6
Genes (56): PLS1, GPR143, ZBED2, FOXA1, ASL, H3C6, XBP1, ZFYVE21, ARFRP1, XPO6, CTSA, HIF1A, BCL2A1, CDC37L1, CALML3, CDK2, SWAP70, CD9, TSGA10, CMTM6, PITPNA, SLC38A4, SSX2IP, RBBP5, ZYX, ABCC2, SERPINI2, DOLK, WT1, ARL14, GIMAP6, GTF2A2, TSHB, ZNF281, AMELX, VPREB1, ADAMTS1, CD151, XPNPEP2, SHC1, IER3IP1, FNBP4, GLRB, FSTL4, LEFTY2, MRPS22, ZDHHC14, TAF2, MYOZ2, ANKRD7, BPI, PAPSS2, NEIL3, TACR3, MTF2, MPP1

Column: oncotarget-08-102161-s005.xlsx-Supplementary_Table_4_1B-Unnamed_2
Caption: were confirmed in an analysis of the largest GEO data set on breast cancer (**Supplement 4**)
Genes (46): HBA1, ANGPTL4, LRRC71, SAA4, AIF1L, PPP6R1, PASK, SPDYE1, HOXB9, INAVA, RTTN, GJA5, ARPP21, SFTPC, OGDHL, GGTLC1, PCSK4, SIM2, DEFA3, MIPOL1, HBA2, ADM, DLK1, BRCA1, FOXD1, HILPDA, SHISA3, MAPK4, HP, TTYH1, VEGFA, OLIG1, TMEM200A, AMER2, HBB, AQP4, PSCA, STK36, CLDN10, SCRG1, OSBP2, FKBP5, FBXO15, H1-2, SMIM3, TBX1

Column: oncotarget-08-102161-s005.xlsx-Supplementary_Table_4_1B-Unnamed_7
Caption: were confirmed in an analysis of the largest GEO data set on breast cancer (**Supplement 4**)
Genes (225): CYP4Z1, TIMM29, SFXN2, ADAMTS5, NKX2-5, RGS1, EPAS1, CCN2, RAB31, HLA-DRA, PIWIL4, IFI44, MICB, EMP1, SETD9, UBLCP1, TRIM17, DCN, SFRP2, MMP9, CFAP299, NOC3L, MXRA8, SSTR2, NID2, HPS3, INTS2, PRDM15, SPRTN, SYNDIG1, PMM2, MATN3, MIA, EGR2, PLAU, GREM1, SCCPDH, FANCD2OS, COL1A2, LMTK2, NAIP, TAFA5, FCGBP, RTP4, DDX60, MMP13, ZNF775, NANOG, PLAT, AK5, THSD4, PRM3, MEF2D, COL10A1, COL6A3, SLC40A1, GIMAP2, TSSK1B, HLA-DRB5, VCAN, DACH1, COXFA4L3, PPP1R16B, SMIM29, RAI2, CXCL9, UCHL5, SSPN, BHLHE41, HLA-DQB1, SPTSSB, CXCL12, TGFB1, SYTL2, MFAP5, ASPN, GBP3, ZNF529, FBN1, SH3BGRL, TSPAN32, CALML3, RPS6KL1, TGFB3, AKAP14, CCDC80, CD69, GLIS1, ANKRD30A, GSC, SCUBE2, NUDCD1, IFI27, CAMKK2, CPE, COMP, CXCL14, BAZ1A, GLI3, DDX60L, COL5A2, PLXDC1, LOX, EGR3, TRA, FOS, CTSK, TCF7, OR1F1, ZFHX4, MXRA5, TNFSF10, HLA-DRB3, IFIT1, TMEM129, PRR22, GJB2, ADAM12, CNR2, APOBEC3D, TMT1B, PTPRC, XBP1, FAP, NFKBID, HLA-DRB1, TTC6, GAS1, SPARCL1, TBC1D9, CD74, DNAAF3, DACT1, PPIP5K2, NOSTRIN, KIRREL2, INHBA, C1S, SREK1, TPSAB1, U2AF1L4, IGF1, LUM, B2M, SEMA3C, AGR3, TAPT1, COL12A1, JCHAIN, MMP7, KCTD12, BRD7, COL6A1, MNDA, FCER1A, ZAP70, CYBRD1, CTHRC1, MMP11, F13A1, CCDC117, FHOD3, ZNF195, ITGAV, CNIH3, GABRG2, CDH11, KIFC1, SAMD9L, CITED1, BCL7A, POFUT1, PAPPA, RAB5C, CPXM2, PRRX2, CACNB2, CCN1, TRIM22, OGN, CPB1, RNASE4, HLA-DPB1, SPARC, GBP1, ANO1, COL11A1, GASK1B, NAT1, SULF2, CAPS2, SERPIND1, CCL8, HLA-DPA1, NLRX1, GSTM3, ACOX2, SMOC2, CNN1, POSTN, MMP3, CILP, COL16A1, SERPINF1, PAG1, CCNA2, GRP, SPEF2, GZMA, HOXA7, CCN5, TNF, SREK1IP1, KIF26B, COL13A1, COL15A1, ZNF614, LPAR6, TSPAN5, HTRA1, PDGFRL, LOXL1, SULF1, NLRP13, TOM1L2

Column: oncotarget-08-102161-s005.xlsx-Supplementary_Table_4_2A-Supplementary_Table_4_2A
Caption: were confirmed in an analysis of the largest GEO data set on breast cancer (**Supplement 4**)
Genes (6): B3GALNT1, APH1B, ALOXE3, ATP6V1G1, FGD4, ARHGAP30

Column: oncotarget-08-102161-s005.xlsx-Supplementary_Table_4_2B-Supplementary_Table_4_2B
Caption: were confirmed in an analysis of the largest GEO data set on breast cancer (**Supplement 4**)
Genes (39): CLIC3, PILRB, COL6A1, B3GNT3, CXCL13, TMEM45A, PDPN, CPT1B, KCNJ3, MYBL1, AGR3, SFRP2, SLC19A2, POSTN, NPY1R, ABCA5, MED13L, BIRC3, ESR1, KCTD3, CXCL9, SPON2, KLK6, LMNB1, SYCP2, TENM2, GJB2, GAS1, KRT5, CLMP, MUCL1, PDGFRL, MMP3, CDH3, GIMAP7, CALML3, LUC7L3, MFAP2, TFPI2

Column: oncotarget-08-102161-s005.xlsx-Supplementary_Table_4_2B-Unnamed_4
Caption: were confirmed in an analysis of the largest GEO data set on breast cancer (**Supplement 4**)
Genes (39): LRRK2, LSP1, AQP9, KLK6, SERPINA5, ERAP2, DEFA1, THRSP, SCGB3A2, CEACAM6, DEFA3, NR2F1, PRR15L, SCGB2A2, RNF145, LGALS2, SDR42E1, NLRP2, SLPI, BST2, SFTPB, CALHM6, DMBT1, CST3, GFRA1, CYP4B1, SFTPD, CXCL14, GSC, IRX4, DLK1, CRIP1, NAPSA, SFTPC, FCN3, ARHGAP44, MFAP5, MMP3, ISG15

Column: oncotarget-08-102161-s005.xlsx-Supplementary_Table_4_2B-Unnamed_8
Caption: were confirmed in an analysis of the largest GEO data set on breast cancer (**Supplement 4**)
Genes (36): CCN2, CALHM6, MXRA5, SLITRK6, HP, HLA-DRB3, S100A4, LEAP2, SFRP2, TFPI2, LSP1, POSTN, PILRB, GPR151, COLEC11, CEP290, MFAP5, HLA-DPB1, SFRP4, CTSK, FGL1, ARG1, UGT2B4, CTHRC1, CYP2E1, MAGEA6, FABP1, APOH, EHF, RBM3, CXCL14, LGALS1, DEFA1, ITIH4, LTB, GJB2

Column: oncotarget-08-102161-s005.xlsx-Supplementary_Table_4_2B-Unnamed_12
Caption: were confirmed in an analysis of the largest GEO data set on breast cancer (**Supplement 4**)
Genes (39): KCND2, SCRG1, DGKI, TRA, PNPLA3, PTGS2, PLA2G4A, FBP1, FOXA1, VCAM1, CALML3, WIF1, CGREF1, IGK, JCHAIN, CP, SCGB2A1, CXCL14, TNFRSF17, HLA-DPB1, RAMP1, CCL19, SFRP2, SLC40A1, SCGB2A2, GABRB1, FZD9, CXCL9, CALHM6, LTB, NPY1R, LAMP5, FOXC1, CA2, KLF2, BDP1, RADIL, TRIM2, SFRP1

Column: oncotarget-08-102161-s005.xlsx-Supplementary_Table_4_2B-Unnamed_16
Caption: were confirmed in an analysis of the largest GEO data set on breast cancer (**Supplement 4**)
Genes (39): MFAP5, FABP4, CAPS, CCDC91, LTB, PLS1, MGST1, TPSAB1, CCN5, LGALS2, APOLD1, CCL19, GALNT14, ZSCAN10, ATOSA, MMP1, CALML3, BAALC, SERPINF1, CTSK, RARRES2, ESM1, ATP1A2, USP1, FABP7, LSP1, SCGB2A2, HOXA7, MAL2, UCHL1, NR2F1, EPCAM, MLF1, CD52, SCRG1, CXCL14, S100A4, SLC12A2, MMP3
